Paper: PMC12604536
Gene lists read by software from the paper's tables and supplementary files (Rummagene). Names were converted to human gene symbols, whatever the organism studied; row order is not kept.

Column: in9-7-e00073.nxml-Table_1-Markers
Genes (12): CD40 SLC2A1 CCR7 CD19 CD14 CD8A NCAM1 G6PD SDHA CD4 CD27 PTPRC
